Paper: PMC8986692
Source: Rummagene, which extracts columns of genes from supplementary tables. Genes are given as human symbols even where the study used another organism, and not in the table's order.

Column: 12094_2022_Article_2817.nxml--Mutation
Caption: and after confirming is also necessary to perform cascade testing on family members. Table **2**  Somatic mutations that should be referred to genetic counseling [15]TP53MSH2, MLH1, MSH6, PMS2BRCA1, BRCA2APC, MUTYHCDH1CDK4, CDKN2AMEN1RB1RETVHLSTK11SDHD, SDHB, SDHCFLCNTSC1/2NF1NF2PTCH1BMPR1A, SMAD4
Genes (11): CDH1, FLCN, MEN1, NF1, NF2, PTCH1, RB1, RET, STK11, TP53, VHL
